Paper: PMC10137360
Gene lists read by software from the paper's tables and supplementary files (Rummagene). Names were converted to human gene symbols, whatever the organism studied; row order is not kept.

Column: genes-14-00952.nxml--Family
Caption: or likely pathogenic variants in FDXR were from 11 unrelated families (Table 1 and **Table 2**)  Clinical information of the eight patients with biallelic FDXR variantsIDF1F2F3F4F5F6F7F8F9F10F11
Genes (10): ID1 F9 F3 F10 ATP5PF F5 F8 F11 F2 F7
